Paper: PMC10801648
Source: Rummagene, which extracts columns of genes from supplementary tables. Genes are given as human symbols even where the study used another organism, and not in the table's order.

Column: mmc1.docx-0-Gene
Genes (10): ARID1A, ATM, CDKN2A, EGFR, KEAP1, KRAS, MET, NF1, STK11, TP53
